Source: Rummagene, which extracts columns of genes from supplementary tables. Genes are given as human symbols even where the study used another organism, and not in the table's order.

Genes (1387): A4GALT AAAS ABCA2 ABCA3 ABCB9 ABCC1 ABCC10 ABHD1 ABHD2 ABHD6 ABRAXAS2 ABTB2 ACAP3 ACBD4 ACD ACKR5 ACOT7 ACSBG1 ACSF3 ACSM5 ACTC1 ACTMAP ACTN1 ADAMTS5 ADAMTS9 ADARB1 ADCY4 ADCY9 ADCYAP1 ADGRG3 ADH5 ADIRF ADM2 ADPRS ADRA1D ADRA2C ADSL AEN AFAP1L1 AGAP1 AGBL3 AGBL5 AGO2 AGPAT3 AHCYL1 AHSA1 AIMP2 AKAP1 AKAP13 AKR1B15 AKT1S1 ALAD ALDH16A1 ALDH1A2 ALDH3A1 ALDH8A1 ALDOA ALG12 ALG2 ALKBH2 ALS2CL AMDHD2 AMIGO1 AMOTL1 ANAPC15 ANG ANGPT1 ANGPTL6 ANKLE1 ANKRD13D ANKRD44 ANXA6 AOC2 AOC3 AP1B1 AP2S1 APBA3 APC2 APH1B APIP APOBEC3C APOBEC3F APOBEC3H APOC2 APOE APOL3 APOL6 APOLD1 APP APRT AQP2 ARFIP2 ARHGAP27 ARHGDIA ARHGEF15 ARID3A ARID5B ARL2 ARL4D ARL6IP4 ARMC12 ARMC5 ARSA ASB6 ASF1B ASIC1 ASIC4 ASPHD1 ATAD5 ATF4 ATF7IP ATG16L1 ATG16L2 ATL2 ATOX1 ATP1B1 ATP5IF1 ATP5MK ATP5PO ATP6V0B ATXN10 AXIN1 AXIN2 AZIN2 B4GALNT3 B4GALT5 BABAM2 BACE2 BACH2 BAD BAG2 BAG4 BAIAP2L2 BAK1 BANP BAZ1A BAZ2A BBOF1 BCDIN3D BCKDK BCL2L2 BCL2L2-PABPN1 BCL9 BEAN1 BECN1 BEST1 BET1L BHLHE41 BICRA BIK BLZF1 BMP2K BMP6 BOD1 BRAT1 BRF1 BRIX1 BSG BSN BTBD19 BTG1 BTG2 BUD23 C10orf105 C11orf68 C12orf57 C14orf119 C17orf58 C19orf25 C1QL4 C1QTNF1 C1QTNF2 C1QTNF4 C1QTNF5 C1QTNF6 C1orf21 C1orf226 C1orf50 C21orf58 C22orf15 C2orf68 C3orf18 C6orf89 C8orf58 CA11 CA12 CABLES2 CACNA1C CALB2 CALM3 CAMK1 CAP2 CAPZB CASC3 CASZ1 CATIP CAVIN1 CAVIN3 CBLN1 CBX4 CBX6 CBX7 CBX8 CCDC107 CCDC137 CCDC159 CCDC43 CCDC60 CCDC61 CCDC8 CCN4 CCND1 CCNJL CCT8 CD164L2 CD276 CD320 CD3E CD82 CDC42EP3 CDC6 CDH11 CDH23 CDIPT CDK19 CDK2AP2 CDK5 CDK6 CDKN2D CDPF1 CEBPB CELSR1 CENPL CENPO CEP128 CEP250 CERK CFAP298 CFAP298-TCP10L CFD CH25H CHCHD10 CHD4 CHI3L1 CHIT1 CHKB CHMP2A CHRDL2 CHST12 CIAO2A CIDEA CILK1 CIMAP1B CIMAP1D CKAP2 CLCNKB CLDN4 CLIP2 CLPB CLPP CLSPN CLUL1 CMTM3 CNEP1R1 CNKSR3 CNN3 CNOT12 CNPPD1 COA5 COL14A1 COL16A1 COL23A1 COL4A1 COL4A2 COL6A1 COL6A2 COL6A3 COLEC12 COQ6 COQ7 CORO6 CPA1 CPNE5 CPSF2 CPT1C CRAT CRELD1 CRELD2 CREM CRMP1 CROCC CRYL1 CSNK1E CSNK2B CTDSPL CTHRC1 CTNNB1 CTSD CTTN CUL9 CUX1 CXCL12 CXCR5 CYB561D1 CYGB CYP17A1 CYP26B1 CYP2D6 DAP3 DBNDD2 DCAF17 DCTN6 DCXR DDA1 DDR2 DDX17 DEAF1 DEF8 DELE1 DENND6B DES DET1 DGAT1 DGAT2 DGUOK DHPS DHX16 DHX58 DIO3 DIPK1C DISP2 DKK2 DLL1 DLX3 DMC1 DMPK DMRT2 DNAAF5 DNAH3 DNAJB1 DNAJC30 DNAJC5 DNAJC5G DNAL4 DNMT1 DNTTIP1 DOC2A DOCK6 DPF1 DPH2 DPP6 DPP8 DRAP1 DSTYK DTD2 DTX3L DUSP11 DUSP18 DUSP3 DUSP4 DYNLT2 DYRK3 ECI1 EDNRA EEF1AKMT1 EEF1G EEPD1 EFR3B EFS EGR2 EHBP1 EHBP1L1 EHD2 EIF1 EIF2D EIF3B EIF3K EIF5A ELANE ELAVL3 ELFN2 EMC1 EMC3 EME2 EMILIN1 EML2 EML3 EMP1 ENC1 ENDOD1 ENGASE ENOX1 ENTPD5 EPAS1 EPDR1 EPHB1 EPN2 EPOR EPS15L1 ERCC4 ERI2 ETFBKMT ETNK2 ETV4 ETV6 ETV7 EVX1 EWSR1 EXOC6B EXOSC2 FADS2 FAM114A1 FAM131A FAM161B FAM171A2 FAM20A FAM221B FAM229B FAM241B FAM53B FAM76B FAM91A1 FAS FAT3 FAU FBLIM1 FBXL8 FBXO24 FBXO31 FBXO46 FBXO9 FBXW5 FCGRT FCMR FGD2 FGF11 FGF22 FGF7 FGFR1 FGL2 FHIP2B FHOD1 FICD FIZ1 FKBP9 FKRP FLCN FLNB FMNL1 FMOD FN1 FN3K FN3KRP FNBP1 FNBP1L FOSL2 FOXJ1 FOXO3 FRS3 FSCN2 FTH1 FUT4 FXR2 GABARAPL1 GADD45A GADD45G GADD45GIP1 GALNT17 GAPDH GART GAS1 GASK1A GATA6 GDI1 GDPD3 GEM GGT5 GGT6 GGT7 GH1 GHDC GIGYF1 GJD2 GLB1L GLI3 GMEB2 GMFG GNA14 GNB2 GOSR1 GPR135 GPRC5A GPRC5C GPX4 GRIK4 GRIN2A GRIN2C GRK6 GRM4 GRN GSE1 GSPT1 GSTM4 GTF2F2 GTF2H4 GTF3C6 GTSE1 GUCY2D GULP1 GYPC GYS1 H1-5 H2AC12 H2AC7 H2AZ1 H2BC10 H2BC12 H2BC7 H3C4 HAPLN3 HARS2 HAS3 HAX1 HCN2 HDAC10 HDDC2 HDGF HDHD3 HECTD3 HEMK1 HERPUD2 HES6 HGH1 HHIPL1 HIF3A HIGD1B HINT3 HKDC1 HLCS HM13 HMGXB4 HMOX1 HNRNPM HOXA3 HOXA5 HOXA6 HOXA9 HPDL HRAS HSD17B14 HSD17B6 HSP90AB1 HSPA13 HSPA1B HSPA6 HSPA9 HSPB6 HSPB8 HUNK ICAM2 ID2 IDH3B IER2 IER5L IFI30 IFI6 IGDCC3 IGFBP4 IGFL3 IGFL4 IGSF9B IKBKB IL17RC IL6R IMMT IMPDH2 INAFM2 ING1 INSRR INTS13 INTS4 IQCC IQCE IQCN IQGAP1 IRAK2 IRAK3 IRS1 IRS2 ISG20L2 ITGA2B ITGB3 ITLN2 IZUMO4 JDP2 JKAMP JMJD1C JTB JUN KATNAL1 KCNA1 KCNA5 KCNAB3 KCNE4 KCNG1 KCNH3 KCNJ4 KCNMA1 KCTD17 KDM2B KEAP1 KHDRBS1 KIF26A KLF16 KLF2 KLF3 KLHL20 KLHL36 KMT5C KPNA1 KPNB1 KREMEN1 KRT13 KYAT3 LACTB2 LAG3 LBH LDAF1 LDHD LDLR LEFTY2 LEKR1 LEO1 LGALS9 LIMK1 LITAF LMF2 LMO1 LPAR6 LRCH1 LRCH4 LRCOL1 LRFN3 LRIG2 LRP10 LRRC20 LRRC23 LRRC56 LRRTM1 LRSAM1 LSM1 LSM11 LSM12 LSM14B LTBP4 LTBR LUC7L3 LYL1 LYSET MACF1 MADCAM1 MADD MAF1 MAFB MAML2 MAML3 MAN2B1 MAP1LC3B MAP4K1 MAP4K5 MAPK12 MAPK8IP2 MAPKAPK2 MAPKBP1 MAPRE2 MARK4 MBTPS1 MCAT MCRIP2 MCTS2 MDK ME1 ME3 MEAK7 MECR MED4 MEF2A MEIS1 MEIS2 MESP1 METRNL METTL25B METTL27 METTL8 MEX3B MFAP4 MFNG MFSD11 MGA MGAT3 MGME1 MGST2 MICOS10 MIEF1 MIER2 MIF MIS18A MKRN1 MLST8 MMP11 MMP14 MMP24OS MOAP1 MOB3A MOB3C MOK MORC2 MOSPD3 MPDU1 MPHOSPH9 MPP3 MPST MPV17 MRGPRF MRI1 MROH1 MROH8 MRPL11 MRPL12 MRPL13 MRPL14 MRPL34 MRPL35 MRPL38 MRPL49 MRPL52 MRPL54 MRPS18A MRPS23 MRPS34 MRTO4 MSI2 MSL1 MT2A MTA2 MTBP MTCH1 MTCL1 MTRFR MTTP MX2 MYC MYCBPAP MYEOV MYH11 MYLIP MYO18A MYO18B MYO1E MYOCD MYORG NABP2 NACC1 NAGS NAIF1 NANOS3 NAV2 NAXD NBL1 NCAPH NCAPH2 NCOA3 NCS1 NDRG1 NDUFAF3 NDUFB1 NDUFB8 NECTIN1 NECTIN2 NEIL1 NEMP1 NEO1 NET1 NFAT5 NFIC NFKB2 NFKBIB NFKBIZ NGDN NGF NGRN NIBAN2 NIPAL4 NIT1 NKIRAS2 NLGN2 NME2 NME3 NME7 NMUR1 NNAT NOL12 NOL6 NOP2 NOP53 NOS1AP NPTXR NR2F1 NR2F6 NRBP2 NRP2 NRXN2 NSD3 NT5DC1 NTRK3 NUDT14 NUDT16L1 NUDT3 NUMBL NUP133 NUTF2 NWD1 OAF OCEL1 ODAD1 OGN OLFML3 OMD OPTC OR51E1 OSBPL2 OSER1 OSM OSR1 OTUB2 OXLD1 OXR1 P2RX6 P2RY6 P3H1 PACSIN3 PARD6A PARD6B PARD6G PARP9 PARVB PARVG PBX4 PCBD2 PCBP3 PCLAF PCMTD2 PCNT PCP4 PDCD11 PDCL3 PDE8B PDF PDGFA PDGFC PDHX PDPK1 PDXP PDZD7 PEMT PER1 PEX26 PFDN1 PFDN2 PFKL PGAM1 PGAM5 PGAP3 PGAP6 PGLS PGM2L1 PGPEP1L PHB2 PHF12 PHIP PHLDA2 PHLDB1 PHLDB2 PI4K2A PIANP PICK1 PIGN PIGR PIGT PIH1D1 PIP5K1C PIPOX PITPNM1 PITX1 PKDREJ PKN1 PKNOX2 PLD6 PLEC PLEKHG3 PLK2 PLPP3 PLXNA4 PLXNB1 PLXNB2 PMEPA1 PMM1 PMP22 PMS2 PNKP PNMA8B PNPO POLD1 POLD2 POLD3 POLD4 POLM POLR1C POP5 POP7 POU2F2 PPARG PPCDC PPDPF PPIH PPIL1 PPL PPOX PPP1R18 PPP3CC PPP6R2 PRDM15 PRELID1 PRICKLE2 PRIM2 PRIMA1 PRKACA PRKD2 PRMT2 PROK1 PROSER3 PRPF6 PRPH PRPH2 PRR13 PRR22 PRR29 PRX PSKH1 PSMB2 PSMD13 PSMD6 PSME3 PTBP1 PTGES2 PTGES3 PTHLH PTK6 PTK7 PTMS PTOV1 PTP4A3 PTPA PTPRCAP PTPRU PTRH1 PTRHD1 PUSL1 PVRIG PYURF QARS1 QPCT RAB11A RAB11B RAB11FIP2 RAB17 RAB20 RAB24 RAB37 RAB3D RAB8A RAC2 RAC3 RAD1 RAD18 RAD9A RAI1 RAP2B RARA RASA3 RASL10A RASSF2 RBBP8NL RBCK1 RBFA RBKS RBM24 RBMS1 RBMXL1 RCBTB2 RCN3 RELCH RETREG2 REXO5 RGL2 RGP1 RGS22 RHEB RHOB RHOD RHOF RHOT2 RIC8A RIOK3 RNASE4 RND2 RNF103-CHMP3 RNF112 RNF126 RNF14 RNF169 RNF212B RNF217 RNF25 RNF41 ROM1 RPAP1 RPF2 RPL12 RPL18 RPL27 RPL3 RPL41 RPN2 RPP14 RPS10-NUDT3 RPS19BP1 RPS26 RPS5 RPS8 RPTOR RRAD RREB1 RRP12 RSAD1 RTN2 RUNX1 RUNX2 RUVBL2 RYBP RYR3 S100A6 S100A9 SACK1E SALL1 SAMD1 SAMD10 SAMD14 SAMD4B SARDH SATB2 SBF1 SCAMP4 SCAMP5 SCT SCYL1 SDC2 SDC4 SDE2 SDR9C7 SEC11A SEC61B SELENOK SELENOM SELENOW SEPTIN1 SEPTIN3 SERINC2 SERP2 SERPINA6 SESN3 SF3B3 SF3B4 SFRP4 SFTA2 SGSM2 SH2B2 SH2D3C SH3PXD2B SHARPIN SHB SHC4 SHISA5 SHISAL1 SIDT2 SIGLEC11 SIL1 SIRT3 SLC12A3 SLC12A4 SLC16A13 SLC19A1 SLC24A3 SLC25A25 SLC25A39 SLC26A2 SLC28A1 SLC2A4RG SLC2A8 SLC35E4 SLC35H1 SLC38A2 SLC39A14 SLC40A1 SLC5A3 SLC66A2 SLC7A6OS SLC7A7 SLC7A8 SLC9C2 SLTM SLX9 SMARCA4 SMARCB1 SMARCE1 SMCHD1 SMIM24 SMNDC1 SMOC1 SMOC2 SNRPA SNRPC SNX1 SNX19 SNX5 SNX8 SOAT2 SOD2 SON SORCS2 SOS2 SOST SOX18 SPACA6 SPATA2 SPATA25 SPATA2L SPDL1 SPECC1L SPEG SPEN SPHK2 SPMAP2 SPNS3 SPOCD1 SPSB2 SPTAN1 SRARP SREBF2 SRF SRP14 SRP68 SRP9 SRR SRRM1 SRSF1 SRSF2 ST3GAL1 STAT6 STIP1 STK16 STK25 STK32B STK36 STK38 STMN3 STOM STRN4 STX10 STX12 STXBP1 SULF2 SUPT3H SYDE1 SYN3 SYNJ2 TAC3 TAF1C TAFA3 TANGO6 TAX1BP1 TBC1D16 TBC1D17 TBCCD1 TBX18 TBX2 TBX3 TBX6 TBXA2R TC2N TCEA2 TCF20 TCF3 TCOF1 TCP10L TCTN3 TEAD1 TEFM TEP1 TFAP2E TFRC TG TGFB1 TGFB2 TGFB3 TGM2 THEMIS2 THG1L THOP1 THSD4 THTPA THY1 TIAM1 TIMM10B TIMM22 TIMP4 TINAGL1 TINCR TINF2 TLCD3B TLE2 TLE6 TLR10 TLR4 TM7SF2 TMA7B TMCC1 TMED4 TMEM100 TMEM102 TMEM134 TMEM141 TMEM170A TMEM184A TMEM185B TMEM200B TMEM205 TMEM222 TMEM223 TMEM250 TMEM256 TMEM63B TMEM65 TMEM80 TMEM8B TMEM92 TMUB2 TNC TNFRSF1A TNFRSF21 TNFSF12 TNFSF12-TNFSF13 TNKS2 TNRC6B TOB2 TOMM6 TOR2A TP53INP1 TP53TG5 TPCN2 TPD52L2 TPGS1 TPP1 TRADD TRIB2 TRIB3 TRIM38 TRIM54 TRIP6 TRMT1 TRMT10A TRMT11 TRPC4AP TRPS1 TSC22D2 TSLIG3C TSPAN3 TSR1 TST TTC38 TTI2 TTLL3 TUBB2B TUG1 TYMS UBE2F UBE2Q1 UBE2V1 UBE4B UBL4A UBR5 UCKL1 UNC50 UNC5B UNG UQCRHL UROD USB1 USF2 USHBP1 USP19 USP2 USP30 USP42 USP47 USPL1 VASP VHL VIPAS39 VMP1 VSIG10L VWF WDR31 WDR41 WDR5B WDR83 WDR83OS WDR97 WFDC3 WFIKKN2 WIPF2 WNK1 WNK4 WNT2B WNT5A WSB1 WSCD2 XBP1 XKR9 YAE1 YIPF3 YLPM1 YPEL3 YTHDC2 YWHAZ ZBP1 ZBTB12 ZBTB21 ZBTB9 ZC3H10 ZC3H4 ZEB1 ZFHX2 ZFHX3 ZFP36L1 ZFPM2 ZGPAT ZHX2 ZMIZ1 ZMIZ2 ZNF135 ZNF335 ZNF34 ZNF341 ZNF397 ZNF438 ZNF469 ZNF491 ZNF500 ZNF512B ZNF516 ZNF524 ZNF530 ZNF551 ZNF584 ZNF592 ZNF77 ZNF774 ZNF784 ZNF79 ZNF792 ZNF837 ZNF844 ZPR1 ZSCAN22 ZSWIM1 ZSWIM3
Column: 41467_2025_59646_MOESM16_ESM.xlsx-Fig4b-hgnc_symbol

Paper: PMC12062214 (part 4 of 4)
